Paper: PMC12606066
Gene lists read by software from the paper's tables and supplementary files (Rummagene). Names were converted to human gene symbols, whatever the organism studied; row order is not kept.

Column: ERR-0125-2025.nxml-TABLE_1-Gene
Genes (10): BICD1, ELN, FBLN1, FLNA, NAF1, PTPN6, SERPINA1, SERPINA3, SFTPC, TERT
